Paper: PMC2290939
Gene lists read by software from the paper's tables and supplementary files (Rummagene). Names were converted to human gene symbols, whatever the organism studied; row order is not kept.

Column: msb20087.nxml--Cell_designer_name
Caption: **Table I**  List of protein names used in the diagram and the corresponding HUGO namesAKT1ATMATRBAT8PCGF4CDC14ACDC2CDC20CDC25CCDC37FZR1CDK2CDK3CDK4CDK6CDK7CDKN3CHEK1CHEK2CREBBPCCNA2CCNB1CCNCCCND1CCNE1CCNHTFDP1TFDP2E2F1E2F2E2F3E2F4E2F5E2F6E2F7E2F8EEDEHMT1EP300EPC1EZH2GSK3BHDAC1CBX3MAXMDM2PCGF2MGAMNAT1NBS1RBL1RBL2CDKN2ACDKN2BCDKN2CCDKN2DCDKN1ACDKN1BTP53CDKN1CPCAFPCNAPHC1PKMYT1PP1RB1RING1RYBPSERTAD1SIN3BSUV39H1SWI/SNFTOPBP1WEE1
Genes (54): AKT1 APC ATM ATR BMI1 CDC14A CDC20 CDC25C CDC37 CDH1 CDK2 CDK3 CDK4 CDK6 CDK7 CDKN1C CDKN2B CDKN3 CHEK1 CHEK2 CREBBP E2F1 E2F2 E2F3 E2F4 E2F5 E2F6 E2F7 E2F8 EED EHMT1 EHMT2 EP300 EPC1 EZH2 GSK3B HDAC1 KAT2B MAX MDM2 MGA MNAT1 PCGF2 PCNA PHC1 PKMYT1 RBL1 RING1 RYBP SERTAD1 SIN3B SUV39H1 TOPBP1 WEE1

Column: msb20087.nxml--Used_name
Genes (45): AKT1 ATM ATR BMI1 CDC14A CDC20 CDC25C CDC37 CDH1 CDK1 CDK2 CDK3 CDK4 CDK6 CDK7 CDKN1C CDKN2B E2F1 E2F2 E2F3 E2F4 E2F5 E2F6 E2F7 E2F8 EED EP300 EPC1 EZH2 GSK3B HDAC1 KAT2B MAX MDM2 MGA PCGF2 PCNA RBL1 RING1 RYBP SERTAD1 SIN3B SUV39H1 TOPBP1 WEE1

Column: msb20087.nxml--HUGO_name
Genes (69): AKT1 ATM ATR CBX3 CCNA2 CCNB1 CCNC CCND1 CCNE1 CCNH CDC14A CDC20 CDC25C CDC37 CDK2 CDK3 CDK4 CDK6 CDK7 CDKN1A CDKN1B CDKN1C CDKN2A CDKN2B CDKN2C CDKN2D CDKN3 CHEK1 CHEK2 CREBBP E2F1 E2F2 E2F3 E2F4 E2F5 E2F6 E2F7 E2F8 EED EHMT1 EHMT2 EP300 EPC1 EZH2 FZR1 GSK3B HDAC1 KAT2B MAX MDM2 MGA MNAT1 PCGF2 PCNA PHC1 PKMYT1 RB1 RBL1 RBL2 RING1 RYBP SERTAD1 SIN3B SUV39H1 TFDP1 TFDP2 TOPBP1 TP53 WEE1
